Paper: PMC4667444
Gene lists read by software from the paper's tables and supplementary files (Rummagene). Names were converted to human gene symbols, whatever the organism studied; row order is not kept.

Column: 12863_2015_Article_291.nxml--Gene_symbol
Caption: Investigation of the 29 SNPs revealed several of potential functional interest (SNP annotation Table **6**)  Functional annotation of the chr2q37.1 SNPs significantly associated with total serum bilirubin levelsUGT1A6UGT1A3UGT1A9UGT1A1UGT1A7
Genes (5): UGT1A1 UGT1A3 UGT1A6 UGT1A7 UGT1A9
